Paper: PMC12115030
Source: Rummagene, which extracts columns of genes from supplementary tables. Genes are given as human symbols even where the study used another organism, and not in the table's order.

Column: pharmaceutics-17-00578.nxml-Table_1-Formulation; pharmaceutics-17-00578.nxml-Table_2-Formulation
Genes (6): C3, C7, C6, C2, C4A, C5
